Paper: PMC10794466
Gene lists read by software from the paper's tables and supplementary files (Rummagene). Names were converted to human gene symbols, whatever the organism studied; row order is not kept.

Column: 41419_2024_6450_MOESM2_ESM.pdf-2-Gene_symbol
Genes (9): HNRNPA2B1, LDHA, MYL12B, MYL6, RPL30, RPL38, RPS3, RPS3A, YBX1
